Gene lists read by software from the paper's tables and supplementary files (Rummagene). Names were converted to human gene symbols, whatever the organism studied; row order is not kept.

Genes (112): AFF1 AFF3 AFF4 CDK10 CDK12 CDK13 CDK19 CDK20 CDK7 CDK8 CDK9 CMTR1 CMTR2 CPSF1 CPSF2 CPSF3 CPSF4 CSTF1 CSTF2 CSTF2T CSTF3 EAF1 EAF2 ELL ELL2 ELL3 FIP1L1 GTF2A1 GTF2A1L GTF2A2 GTF2B GTF2E1 GTF2E2 GTF2F1 GTF2F2 GTF2H1 GTF2H3 GTF2H4 GTF2H5 MED1 MED10 MED11 MED12 MED12L MED13 MED13L MED14 MED15 MED16 MED17 MED18 MED19 MED20 MED21 MED22 MED23 MED24 MED25 MED26 MED27 MED28 MED29 MED30 MED31 MED4 MED6 MED7 MED8 MED9 MLLT1 MLLT3 MNAT1 NCBP1 NCBP2 NCBP3 NELFA NELFB NELFCD NELFE POLR2B POLR2C POLR2D POLR2E POLR2F POLR2G POLR2H POLR2I POLR2L RAMAC RNGTT RNMT SUPT4H1 SUPT5H TAF1 TAF10 TAF11 TAF12 TAF13 TAF15 TAF2 TAF3 TAF4 TAF5 TAF6 TAF7 TAF7L TAF8 TAF9 TAF9B TBP TGS1 WDR33
Column: 41598_2022_26860_MOESM5_ESM.xlsx-A_Spearman_rho_values-Spearman_correlations_of_gene_effect_scores_rho_values_for_tCDKs_and_RNAPII-related_genes; 41598_2022_26860_MOESM5_ESM.xlsx-B_Adjusted_Spearman_p_values-Adjusted_Spearman_correlation_p_values
Caption: factor, CPSF; and cleavage stimulation factor, CSTF (Fig. 3a, Supplementary Fig. 3, Supplementary Data **4**)  Supplementary Information 5

Paper: PMC9797569
